Gene lists read by software from the paper's tables and supplementary files (Rummagene). Names were converted to human gene symbols, whatever the organism studied; row order is not kept.

Genes (1046): OBSL1, PTPRR, MOGS, NR2F2, ADRB2, KIF17, PSEN2, IGF2, PURA, SLC17A4, ABHD2, RAD21L1, E2F1, CRH, CLVS2, KRT17, SLC24A3, PRKCD, SLC25A4, POLDIP2, LPCAT3, CNOT6, RGMB, KRTAP19-7, GALC, GDF2, CERS1, PPP1R9A, CALHM6, RAC1, CAV3, TAP2, PANX1, KLHL30, ELOB, TMX3, SPAST, RAB5A, IGFBP3, DDIT3, GCNT1, HMG20B, MYO1C, SIRT1, HAPLN1, STAB1, WNT3A, KRT6A, VPS35, MAPT, IFNW1, WASF2, DICER1, KCNB2, HCFC1, TMEM126B, AXIN1, NPR2, CEP57, DCTN1, KIF18A, H3C15, CD4, DNAAF4, MAP3K7CL, TIMP4, CDIPT, PAN3, KCNE5, NKX2-3, ORC2, CCL2, IL23R, TIMM13, TAC1, PPP2R1B, LYN, RREB1, PTN, OR6C6, MYL2, KLF2, ALDOB, NPAS4, GAL3ST2, BID, AVPR1A, SLC12A6, UBA52, HGS, UPF3B, CRABP1, BMP10, GATA3, ARHGAP5, CDO1, RAB11FIP2, PSEN1, ANGPT1, GBX1, HSP90AA1, SLC25A6, CLN6, FZD4, CEBPB, GHR, GUCY1A2, ATP10B, GP6, H3-5, DLX6, KIF5B, PEMT, NFKB1, ARHGAP35, PDE3A, IFNG, SERPINE2, MARCKS, HLA-A, TMEFF2, CENPM, ATP6V0A4, SHTN1, ATG13, APOE, B3GAT2, CTSK, POLR2K, PARK7, LMNA, ARHGEF2, ZACN, CNP, IRAG2, NPPB, ATP23, CNOT1, ATP6V1C1, ADGRG4, TGFB2, ACKR1, RP1, BRSK2, EPO, EEF2K, SCYL2, AIFM2, ZNF175, FGF23, KIAA0586, ACAT1, COX10, WDR81, IFT54, ADORA2A, IL17RB, PTCH1, CXCL8, NCKAP5, DRAP1, CDY1, DHH, FIGNL1, TRPC3, ZEB1, PGAM2, SPI1, IL7, KBTBD8, PLCB1, MED13, BBS5, EGFR, MYC, CDKN1A, WNT2B, ATP6V1B1, EZR, SPC24, XBP1, C1QTNF12, GPRC5B, BUB1B, USO1, SLC5A5, LXN, ITGA8, FUBP1, RTN4, HYAL2, GDPD3, KIF3C, SLC25A51, OR6B3, BLOC1S3, UBB, CALM1, FOXF2, SCAMP5, CCND1, GOT1, FGF19, NDUFB2, MSH6, NPL, CDC25A, GAL, FLT3, IL4, FGF2, RIOK3, RBPJ, SOX30, SCMH1, DNASE2, CHSY1, CHMP3, ZMYM2, PSMD12, FLRT1, FOXO4, SSH3, CHMP1B, MYH2, GCK, ITGB2, B2M, CELA1, TPGS1, CES1, SEC61B, PCSK5, WNT10A, ST3GAL4, GZMB, MAP3K6, SLCO4A1, POU4F2, GRIN2B, ATOH1, NODAL, SYT4, RHOT2, MAP2K1, FBXO5, HP1BP3, UBXN4, ATG4B, DYRK2, CCL20, UNC5A, TNFAIP1, TNFRSF10A, CAMK2A, TRPM2, CDC25B, GATA2, UBE2V2, SLC39A7, PTK2B, SERP1, NCK1, VCAN, ERN2, SERPINB12, ATXN10, ASPG, PGA5, C2CD5, HOXA5, SEH1L, SWI5, FBXW11, PLA2G7, BAIAP2L2, DSCC1, LIPC, UBE2M, DDX39B, NCOA2, CX3CR1, PTAFR, HK2, FAF1, CTDP1, MTA1, GABRB1, PPP5C, KCNJ4, ZNF148, IGF2BP3, MAPK3, MVK, ACRV1, KCNIP3, RASGRF1, PPP1R3C, TBXT, STRN4, TP53, RPN2, TAF9, EFCAB14, TRDN, EDN3, GRB7, MAP2K3, MYOG, ZNF207, GM2A, IL1B, SLC18A2, DEGS1, JAK2, NUCKS1, GJA5, ATP1A2, P2RY6, CTSW, RPL17, MYH6, SLC22A3, NSD2, BICD1, SV2A, FCN1, PRDM12, SMARCA2, CYP4F12, EAF1, IRF3, HADHA, PKHD1, STEAP4, PDCD4, NRDC, SYTL2, ITGA6, SPICE1, PHKB, APP, THEM4, TMOD1, ECRG4, PI4K2A, NUP35, SEMA6A, TIPARP, TCF7L2, SPARC, PLEK, OVOL2, C1QTNF6, NDC1, HNF4A, PPP1R16B, SEC23IP, SLC6A18, CHD4, PITX2, STUB1, ZAN, DRD2, SLC4A11, SAA1, RRAGC, MSRB3, ITGA4, MMRN2, C2CD4B, STK3, SOD1, RPLP1, CACNG3, SOX2, SLC12A9, RAB3B, EDNRA, FUT7, TGIF1, OPRPN, APC2, RBBP9, PPM1G, SOX21, JHY, BAD, EZH2, CNR1, RGP1, AACS, CDC42, ZNRF2, CNTF, AHCYL1, ADAMTS14, ADAM11, LTN1, KIFAP3, SNX33, NOS3, ISL2, MIXL1, PCDHA7, ACSL5, KLHL33, SDC4, IL21, PLA2G2A, KNDC1, COL3A1, SLC8A1, DEFB103A, MITF, RTP4, MRPS18B, CXCR3, KLHL3, FKBP1A, SRP9, MUC13, SLC30A1, ANGPTL3, NPHP1, CDK16, CARD11, ZNF713, INHA, ACO1, SLC7A6, CREM, UGT1A7, BDKRB1, LEP, AP3B1, MAP3K2, DENND1B, TTK, EPGN, OCA2, LEF1, THTPA, OR51B5, KAZALD1, RAB31, STK38, SLC1A7, SORD, FMN2, TNIP2, STX1A, ANXA3, VEGFA, MLC1, INS, TSC2, ADIPOR2, GBP5, IKBKG, RAB7A, EXOSC7, WWC2, PLP1, TVP23A, PRPF6, TOP3A, PM20D1, RAB32, EDEM1, DOCK2, B3GNT3, MKKS, PTH, GPR119, PSMB9, GPC2, APOA1, PCF11, VWC2, WHRN, DPYSL5, RTP1, CYP2C8, USP48, PLK2, NRN1L, CPSF2, BCL2, HLA-DMB, RUBCN, LAMA1, DMPK, LINGO4, HRAS, MECP2, YWHAQ, RPS6KC1, BMERB1, BBS9, RHNO1, PRXL2A, EXT2, MTPN, IFT52, PCM1, ADCYAP1, DCTPP1, RAP1B, SHANK3, P2RY1, CCNG2, TMEM100, TYR, KCNJ3, RNPEP, CDC42SE2, EHD3, ATF1, AGAP4, METTL14, LRP6, CCL24, SERPINF2, CHEK1, CCNB1, TBX2, PPP2R5A, RBP3, AGER, GH2, FZD6, ALDH5A1, MXI1, TGM2, KIFC1, IFNB1, COL18A1, IGFBP7, P4HB, ATG5, UPF1, TRAPPC1, FCER1A, APAF1, LAMA3, LGALS3, KRT1, PCCA, RPL7A, RPL13A, KIF20B, LPIN2, GSX2, CD226, AURKA, CKAP2L, CRTC1, EFNA5, SMARCA5, NDRG1, SLX4, GAS6, ERBB4, RPL3L, SLC6A9, NOS1, LNPK, GRID1, MUC1, SLC2A5, SPATA7, SPINT2, PRKACA, MDC1, NDUFAB1, TRABD2A, GPX1, PSMB10, LRPPRC, ZMYND8, PDGFC, CLCNKA, ZNF143, RPP14, HLA-DOA, CELSR1, NME9, SHOX2, MSR1, RBBP6, SEMG1, MYH9, LTBR, TXNRD2, ASPH, ARID4A, MYO9B, ATP6AP1, MICALL2, PSMD1, POR, ABCC3, WLS, NEDD4, KAT2B, MSX1, NUMB, CHAF1B, TAF1D, CTSS, ERCC5, TMCO6, F2, ENSA, DNAJC2, MYL12A, PLA2G2E, BBS4, TDG, PLA2G4F, HSPD1, NKX3-1, PIN1, HERPUD1, IL2, INPP5F, CCS, DCT, OAS2, HSD11B2, FOXN1, FOXB2, ZDHHC14, SLC6A7, RDX, MMP26, SMARCA4, FEN1, CDC42EP3, SLC25A1, RPS6KA5, CCL14, USP36, NOL8, RPL27A, NHERF1, EIF3M, SOX9, ACIN1, KRT73, ESCO2, IRF4, NOL11, STRADB, UBQLN1, PSMD4, CTNNB1, POLR3D, AGTR2, HEXB, ASRGL1, DYSF, HK3, SPRR1B, EIF4ENIF1, XCL1, SLC46A1, TYRP1, CD2, SLC44A4, MCM3AP, MT3, DPEP3, ZIC1, ALG5, STARD3, RPS3, CHD8, PRELID3A, ADAMTS1, COPG2, SCARB1, EMC6, BCL9, PTPN20, NACC2, PHF14, RASA4, CUZD1, MCEE, CYP46A1, ATP8A2, DENND4C, EBI3, CHGA, CFTR, C4BPA, NTRK3, SLC38A10, ITPR2, RECQL, ZC3H12A, UNKL, HIBCH, PFN1, UFL1, ALDOA, UGGT1, NCAPG, PHB1, KRT16, SLC26A6, GOT2, ECM1, H2BC3, PIK3R6, INHBB, CDX2, SCLT1, GDI1, LAMP3, HDAC8, PPP1R3G, TRAF3, SRF, TGFB1, CNTN2, SPRED1, ANP32B, ARG1, NUP50, ITGA9, KHDRBS2, CD53, UGCG, MEI1, FGD3, OR2K2, TRAPPC2, ITGB1, TFDP1, EIF4B, ATOH8, PAN2, PPP1R2, CYTH3, TWF2, GLI2, CXCR6, EXOSC6, EPYC, TRIOBP, GPRASP1, FOS, EPC1, NOTCH1, CACNG5, CASP14, RAB38, ISL1, PODNL1, FCHO2, NRGN, SUPT3H, CTAG2, PSMA4, POLG2, HIF1A, CLIP3, GATA1, GBA1, NLGN1, TIAM1, TERT, OTUB1, SIRT6, HSPA9, CHMP2A, UMPS, ALDH1B1, EGR3, MRPS22, SAXO1, SFTPC, LTC4S, SYK, SIX3, SOX7, NEK2, GLG1, LRRK2, NKIRAS1, SH3KBP1, S100A13, RGR, DYNC1LI2, XRCC2, SI, HMGCR, LPIN3, MTMR8, MAP3K20, LRGUK, G0S2, RHOB, BAIAP2L1, NFATC4, TEK, TRIP10, WNT5A, FBXW7, LIPI, PTK2, EDAR, CHD2, SLITRK6, PACSIN1, PAK1, TAF3, PGM5, RAMP2, AMER2, ZNF703, TRPM6, RGS6, PSMA3, OR2H2, PER3, POMT1, CPLX4, GBX2, USF1, SNTG2, DPYSL2, STBD1, SHPRH, PEG10, OTP, PSMA7, VPS9D1, CASK, CCL4L2, APTX, EIF4E, VEGFB, NCKAP1L, WIPI1, CENPT, TMEM70, COL1A1, GNAI2, RPL19, PCDHGB7, ADRA1A, RAD23B, CLTA, USP2, IL26, FZD5, LGALS1, KCND1, SWAP70, CDK2, CCNA2, MCHR1, SMAD3, TCF20, AP1G1, LIMS2, GPC1, ALS2CL, PPP2CB, MRPL10, CAPN3, DVL1, NMT1, APIP, SLC6A13, CSNK2A1, REN, PALLD, IL4R, THBS1, CHRM1, CD247, KPNA6, FGF7, RIPK1, SNCA, CPT1A, CCL8, PGK1, HOXB7, FGFR4, PTBP1, TDRD9, BCL2L11, MOB2, NTSR1, SCFD1, FUZ, SAV1, SART1, CLIP1, PKD2, GFPT1, FKBP8, ANK2, LGMN, ERO1A, EREG, MACROH2A1, MAD1L1, PRDM6, ADGRA2, DLG4, IGFBP2, RNF19A, NDUFS8, SRI, DHFR, ZAP70, FNBP1, ZNF738, RETSAT, AIP, PTK6, FBXO2, RPL5, AKT1, LRSAM1, PSMD11, NT5E, ACP5, UTS2, HLA-DRB3, CACNA1F, PDE5A, GUCY2D, RAPGEF3, CCND3, RAB13, IL21R, EPHB2, SMAD4, NOS2, NLRP14, INPP5J, DKC1, GNAT3, PITPNA, TRMT6, APRT, INO80C, PSIP1, CACNA1I, MYO7A, RP1L1, PPP3CA, SEMA7A, GNA11, ATP5MC1, NLRC5, GPLD1, CAMK1, H4C1, FGF20, ASTL, PRKG1, SLC10A4, DNM1L, GLB1, DKK1, POU4F1, POLR2F, VTI1A, CAT, NFE2L1, MYO5A, TNFRSF10D, SLC22A9, STAMBP, OSMR, CREB3L2, SKIL, GPT, SEMA5A, TAB2, DTNA, UBE2N, TCF7, RTF1, LYVE1, TMEM161A, SEMA3A, MAP2K7, MAP3K7, THY1, NAA30, DUSP22, ETFBKMT, PKDREJ, NMS, NSMF, MYO1G, LSM3, MBP, CEBPE, DENND2C, TSPY4, TPM1, CHRNG, CITED1, PTPRC, PDE4D, TMPRSS3, SERPINB4, ATG7, BCAP31, CDC42EP1, RPS13, TNPO2, STXBP4, WNT11, PBX3, CYB5R4, GEM, SF3B5, BRMS1, CCL28, RPS25, PIK3R2, TSSK4, CPEB1, HBEGF, RPS27, HYAL1, SLC25A2, S100A6, ADAM10, SYT5, POLR3G, TNF, IL12RB1, FGFR2
Column: pone.0200003.s006.txt--Unnamed_143

Genes (1023): NAPEPLD, KLHL20, TMEM64, TEX14, PTGIR, TNFRSF21, ATP6V0D2, DYNC1LI1, TERT, GDF9, AKT2, EMP2, GM2A, OR52E4, NPPA, IL2RA, CHRD, TLR10, GDI2, RPS4Y1, NES, SOX4, SLC17A1, SHH, RABGAP1, ARHGAP17, OR5AR1, APOA1, SLCO1A2, ADAMTS14, APP, ANAPC11, BRCA1, EIF4A2, BTK, SPI1, ANAPC5, CYBA, ECH1, FMO3, ATP5PF, CHERP, TFDP1, CRYGB, CAV2, BAZ1A, TRAF3, PSMC2, SEC23A, STX2, ACAA2, PTPRZ1, PACS1, APOBEC3F, C7, SHC1, MAPK7, TRIM71, MUC1, TIGAR, ATP6V1D, BMF, H2BC13, ITPR2, RTN4RL1, FGFR1, MAEL, DDX6, SOCS1, MAPT, CPB2, GRB14, NDUFB6, RPSA, LOXL2, TRIM35, FOXD4L4, GAS2L2, AGAP2, GCNT1, TJP2, CPTP, MT1M, EIF3CL, RPS6KA6, ATF4, NEK5, SYT16, BLMH, NTNG2, LHX4, FABP7, HLA-DRB4, HSPA1B, F12, PPP3CA, AIMP1, MAP10, ADCY6, SCARA3, UBB, CAMK2A, NRP1, CIB2, SRP14, GPR132, DCC, SDR42E1, CCR9, NPHS1, CELA3B, PSMA8, STC2, PIAS1, ITGB1, CLVS2, ASAP1, PPP1R3C, RAB34, HORMAD2, DPM3, NDUFA9, LRP6, PDGFA, CSF2, ANAPC4, SEC24B, RAC2, KIF23, MSH5, SLC25A5, ADA, LONP1, DACH1, TMC8, ARF6, PLA2G2D, OLAH, SERPINB9, VRK1, PINK1, PAXBP1, CCL5, POT1, ITGB2, IVD, PTDSS2, IFRD1, TMEM91, PSMD13, GATA3, TRPV5, OPRM1, PRMT5, BUB3, ATP1A1, PROC, PSMD5, RGPD2, PTPRO, CDHR1, PHLPP1, KCNH6, CIDEB, VASH1, GMFB, ATP6V1A, ACIN1, PHB1, INSIG2, PARD3, C4A, NME1, TRMU, FASLG, GLYAT, HSD17B10, LUZP1, EIF2A, NSMCE1, IGLL5, RYR2, RPS6KA2, PPP2R1A, ZBTB1, ANO6, CFTR, AVPI1, SPARC, OPRD1, GNL3, DMD, HNRNPD, TIMP4, SORL1, DCTN1, KCNK4, NASP, CCNE1, EPHA2, NRG1, ADRB2, MYBL2, HSPA1L, PTGER4, IRX5, SOX6, TRIM13, GCNT2, FCRL2, MAGI2, NOP10, CNP, SCIN, CCR5, SCFD1, DOP1B, MRPL57, SART3, PANX2, GJA10, ERN1, NRTN, MTF2, DYNLT1, GHSR, DBNL, NEIL3, PSMD2, DLX2, SPON2, VPS33A, AARS2, PGM2, KISS1R, SYTL2, GAA, PSMB9, TNFRSF1A, FGFR2, BAX, PSMA7, TRIM6, SLC2A8, CBX8, GEN1, MAGI3, ANKRD1, PCDHGB7, APLP1, CD3G, RET, SSC5D, OSR1, CATSPERG, UTF1, MYL5, CSK, CCT5, SIRT1, CCL1, JADE2, GCA, WDR1, NRM, AZU1, PSMB6, DIAPH1, NEK6, CGN, CHMP4A, ENO1, SRSF6, VAMP4, MPHOSPH8, SLC1A4, SLC41A3, CHEK1, RPL21, SNX2, S100A8, FOXP2, RAB1A, NME4, HNRNPA1, MAPRE1, CCT3, INSR, DNAJA1, FAU, SLC10A5, EPHA7, FIGLA, TYROBP, NUP62, MDH1, ASS1, IRF3, EGR1, HLX, INPP4A, PLA2G1B, H4C4, HTATSF1, ANGPT1, AGT, PHOX2B, PLK2, SRGAP2, SLCO3A1, PROM1, NR2E1, CHD1L, PSEN1, IPMK, MAP2K1, RALB, AP1S2, NUP37, NPR1, MTOR, FUS, KCNS2, RALBP1, BACE1, AKAP9, DLGAP2, GGH, WNT7B, TTBK2, EIF2D, CD109, ARRB2, DLL1, GATA2, SRCIN1, UCP1, ANKRD17, OR5I1, SLC44A4, ATP13A5, PADI2, ANO1, GPER1, LIMA1, GALNT1, LPAR1, SLC39A7, CALR, PPP2R5A, GHRL, SIX3, TP53RK, BARX2, PTGES3, GAREM1, CXCL10, ABAT, CADM1, RBPJ, TP53INP2, KLF4, SEMA3E, PPP1CA, RAG1, B9D2, MRM1, WIPF1, RAB5C, CACNB4, HLA-DPB1, ATAT1, CAMK2D, ITGA8, LEP, CLCF1, RPS13, POU3F1, DCTN2, CDC42EP5, RTN4, JADE1, IFT46, IL1R1, CDKN1B, EDF1, CARM1, WRN, UTS2, WASL, CAPN10, TARS1, NEFL, GRHL2, MICAL3, ACSF3, MUSK, PROX1, GNRH1, OR4B1, SERPINB6, PID1, LSM4, CACNA1S, VILL, PIGM, SIX2, BARHL1, NDEL1, NEK7, MNDA, FERMT2, PLD2, CDC7, KCNJ11, FMN1, PPIG, NELFB, ZP4, NPY5R, TP73, F2RL1, VEGFA, DNAI2, XCL1, LEF1, BMAL1, RASIP1, CLSTN1, PPP3CC, SAE1, CD27, HMGCR, ITGA1, H2BC1, IKBKG, TSC2, AGTR2, MSX2, TGFBR3, ALG5, PODXL, H4C13, NSF, IL10, FGD1, HIF1A, CLDN19, HIPK3, SLC24A3, RPL6, PRPF40A, PCBP2, CA13, NKX3-1, NDFIP1, PARP2, MED12, ITGAV, NMT1, ABI1, HABP4, PIPOX, MAD2L2, RAD23A, EGF, NETO1, ADRA2B, LAMA4, JAK3, BAZ2A, HEXB, ATXN1, PDE4A, CLDN1, PPP2R5B, FZD7, MBIP, CXCL14, LHX6, THOC1, MSR1, HSP90AA1, PRAMEF7, PRKCE, DLC1, PPT1, SPTLC1, KPNB1, OR1J4, HTRA3, NDUFA10, SLC16A3, SLBP, ADAMTS10, HASPIN, PSMD12, WFS1, LCK, FOXN1, ADCYAP1, FGFR3, PRKN, FBXL22, KCND3, GDI1, PTPN11, DLL3, SMYD3, ADRB3, HOXD10, IL23A, MCFD2, PRKACA, PF4V1, DENND1B, PIEZO1, IL20, FRS2, CCL23, DHRS9, NELL1, AMT, SLC5A6, MTMR7, RARA, CXXC4, PIGR, RPS27, ZHX2, PPARA, POLR2B, CCKAR, THRA, RPL14, SOHLH2, PFN4, ARHGEF16, ALG9, IFFO1, NDNF, CALM3, UVRAG, CRHBP, ARL1, SLC25A1, IGF2BP1, IFNG, NUCLEOLIN, EVI5L, TARBP2, IFNL1, SNAI2, TNFRSF18, PSMD1, CHRNA3, MAP1S, CHMP1A, NMUR2, CASC3, CAMKK1, TCTN1, CLU, INPP1, SCARB1, EBI3, RAD9B, FLNA, CDC14B, RPL7, VKORC1, TACR3, PHC1, SCTR, CRIPTO, AACS, EML6, ARRDC4, SLC9A5, ARNT, EDNRA, PSMD3, DRD1, WASHC2C, RHOU, SHROOM1, CCL21, SORD, KBTBD13, CD14, MECP2, YWHAG, HINFP, ITGB3BP, FUZ, GREM1, ADAM10, PLCG2, SYNGR2, STRADA, ZNRF2, OGFOD2, ZDHHC13, MYRIP, TPD52L1, SFXN5, KLRC4-KLRK1, SLC6A4, ZNF100, DBI, DSP, CACNB1, FGA, RMI2, CD226, TUBB3, AREG, HTR2C, FHOD3, PKM, DCP1A, SCN9A, NOC2L, NDUFS4, METAP1, NFE2, MED1, DUSP1, DEFB103A, FAM107A, NTRK2, KCNJ5, FSHB, CELA1, CD1D, CUL5, PLAU, PANK2, RPS15A, AIFM3, TJAP1, TRMO, SLC35A1, P2RX7, H3C10, RIT2, RPS27A, RAB8A, RPL23, STK32A, TICAM2, NUP107, STXBP3, ITK, CHL1, HLA-A, ZNF274, TSG101, CFL1, ASCL1, IFNA10, DGKQ, NPM1, NHERF1, CORO1B, GRIP1, VEGFB, POTEF, SLC26A8, PEX2, SLC5A7, RHOC, LGALS1, MSTN, ATP7A, XPO5, SYVN1, MLC1, EDAR, NTN1, MDM4, NOS1, GUCY2F, IKZF3, ADCY3, PLXNA1, RPS3, PCSK1N, ERG, PTPRJ, ADAMTS18, RMP64, HDAC3, FGF8, APOE, IL6, ELL, SDC1, OTUD7B, CHD7, DDX27, FBXW8, KRTAP10-2, TAOK3, CLEC6A, RANBP6, SLC7A2, AFG3L2, ORM2, HOXD9, BCR, TNF, SCRIB, UBC, CTSH, IDE, ABL1, SRF, UBE2M, RHAG, GDF5, SEMA6B, NAMPT, HOOK3, RECK, RBM22, AMHR2, KGD4, INSM1, COQ3, PSMB2, RAB7A, ARRB1, GNGT1, PPP2R2B, APPL2, ARSB, RXRA, ZFPM1, PDP1, MAP3K3, PLEKHG3, CEP57L1, MLH1, UPP2, RAB9A, NDRG4, UNC13B, SPTBN2, CTSG, NGFR, DNAH17, LAMP2, CPLX2, PTPN5, BSCL2, PARK7, EXOSC4, CETP, CREB1, MADD, NEK1, RIPK3, SPRY4, ZFP91, ARHGEF12, KCNC4, NTSR1, ATP6V0E2, NRARP, PDE6G, ADRA2A, WIPI2, POU6F2, PLCB1, CFL2, HRC, USP2, RGS1, AP1AR, PRMT1, UGT1A7, PPY, TDO2, RAE1, DHPS, VPS4A, VGF, CLIC1, C2CD4A, CXCL8, POLR2A, SETMAR, CES2, IFT80, PKHD1, ASNSD1, RUFY1, ORC4, CDK2, HTR1D, GNB1, COX6A1, ACTN4, PLAGL2, AMER3, RELN, LIN7A, NOX1, TOMM40L, GNAS, LDHB, ATP6V0C, DCN, STING1, CORO1C, DNAJC3, KRT25, APOH, STK16, RPL18, DYDC2, KCNAB2, KCNK2, PLTP, CD80, SMAD6, FLRT1, ATG7, PPID, POLK, CHEK2, ARL6IP1, BNIP3L, DNAJC5, NUP85, UQCR11, CDK7, PDGFB, DERL2, RFX3, LRRK2, OSGEP, SMAD2, SLC3A1, DISC1, BCL2L11, ONECUT1, TRAF2, IFNA7, CLCN3, RCHY1, PIK3C2B, NRXN1, NPY, PSMC3, WNT2, CCL13, DNM2, RNF144B, MYH8, MYLK, PLK1, FSTL3, PEX19, USP46, BST2, NOTCH2, APBB1, TRIM38, BMP4, IFNA6, CHRND, RASL10B, DEFB104A, CD28, TBC1D25, CCNA2, SEMA4D, ACAT1, H4C14, PDGFRA, SGIP1, CACNB3, PODN, PIM3, GNPTAB, PRKAA1, PIP5K1C, TMOD1, PKIA, SCN1B, UNK, BCL6B, SCYL2, INPP5K, MCRS1, HFE, BAG6, INSL3, PDE4B, B4GALT1, CLEC3B, GAB1, OGN, UGT1A6, H1-0, VAMP7, CHST8, DMPK, PMAIP1, LRP4, IFNL3, RPS4X, CPE, RNF125, CCR2, NEK2, WNT3A, LIG4, GDF7, OR10AG1, CADPS, REST, SHTN1, BMP6, PAF1, HORMAD1, AHNAK, CAMK2B, SUFU, SLC18A2, ABCC10, BRAF, DERL3, RGS19, IDI2, CXADR, RAB13, SLC34A1, ANGPTL4, SFXN1, IKZF4, PRKAB2, HOXD4, VWC2, ASAH2B, CTCF, RACGAP1, SLC7A14, ROCK2, OR4C45, AHR, DISP1, SLC11A2, SH3BP4, HADHB, RPL35, HEXIM1, ABCA7, EPHA1, SCUBE1, ASB1, RNASE3, IGF2, DYRK1B, RPS11, KAT2A, NDUFA12, DPYSL2, CDO1, TPK1, PTGS2, PRF1, ICAM5, IL2RG, TSC1, AP1G1, PPP3R1, GIMAP4, PRKCZ, TRAF6, RAB15, GCH1, BRSK1, INPP5D, BAG5, PIH1D1, RPS6KA4, MBD4, RFC3, TP53, SHC3, IFI27, DZIP1, COL21A1, NCKIPSD, KERA, NUP153, TNFSF12, HDAC5, CRB2, WT1, FGF13, AGER, TPP2, C5, IFNW1, CLTC, MADCAM1, CASP1, ADM, ITPKB, KIF18A, SFN, CENPE, B3GNT2, CTSV, MAP2K2, CCNL1, ZNF268, CTNS, P2RY2
Column: pone.0200003.s006.txt--Unnamed_144

Genes (1026): PIGV, CC2D1B, IFNL3, IFNA4, SPC25, ETS1, MRPL10, ATF2, CACNA2D3, COL4A4, PEAK1, NEFL, SKAP1, FLII, RUBCN, ADPRS, PPP1R42, CLDN2, CORO7, TBC1D10C, MAOA, SETDB1, INF2, RAD51AP1, CCR3, IFT52, CENPO, RPS3, GAA, CXCL10, PCGF6, PHGDH, ZAP70, PDPN, FAN1, CPS1, DYRK1A, NLE1, CYP4F2, ARVCF, KIF2B, UBC, MYH3, BAG6, SF3B2, AP2A1, RBBP5, CATSPERZ, INPP5D, FDPS, ABL1, USP51, AQP2, ABCE1, RTN4, NPPC, GSTM4, RPL14, ARIH1, APOA1, PINK1, NDUFB10, TBXA2R, TP53BP2, CCDC126, CLIP1, CHD4, MYL3, CCL22, PPP2R2C, RAB8A, P2RY4, STK11, SERPINE1, HAPLN4, MAD2L2, DNMT3A, ACHE, TRAF2, CHMP4B, TRIM65, TBC1D14, BCAP31, H2BC1, BRCA2, HHEX, HELZ2, MRPS35, VIL1, VPS13C, SPOCD1, NOS1AP, PLPP3, FDXR, SPON2, OGT, CPT1C, CUL4A, ARG1, TNR, NADSYN1, TGM2, WNT5A, LDHA, VEGFC, CIITA, RAB11B, PPM1A, PDE3A, TRAPPC3L, BMP2, GM2A, ATP6V1E1, SCGB1A1, HDAC6, ZFYVE28, WFDC13, NOL3, IFT54, STX1B, HDAC8, MYH7, PELI1, CACNA2D1, RAB33B, M1AP, PRSS56, TMEM102, NOTCH3, ARID1A, NLGN1, PCYT2, DEFB105A, EPM2AIP1, FZD2, TYMS, GMCL1, PRKX, BLOC1S4, ATP2B1, KCNIP2, FES, RC3H1, P2RX2, AQP10, LCP1, PLOD3, PRSS3, TNF, PDGFRB, XDH, YWHAB, PRR5, WNT7A, TWIST2, HTRA2, RNLS, CPEB1, SLC7A8, MAP2K5, MAPKAPK3, FBXO6, CENPI, MAFF, NGF, MMP13, ITGB3, IL17F, IL1R1, CAPN5, ZNF793, UBE2S, PICK1, GSTZ1, WNT11, SLC26A2, GPBAR1, INSR, ACBD7, APOD, ITGAV, IKBKG, ATXN2, CPT1B, CERS3, LRP5, FUNDC1, TLR6, OTUD7A, GRK2, NME9, CHST11, DNPEP, FBLN1, ASCC3, IL2RG, NKX2-5, CYP4V2, TNFRSF14, HLA-DRB5, SLC22A13, ARHGEF11, CENPV, KCNC2, LRRK1, RIPK1, NETO1, SLC2A8, SCN3B, FOXN2, RC3H2, KDM6A, BRSK1, FUT1, IL21, EDNRA, RNF213, THBS1, LHX3, CARD11, SPEN, SRP19, CPB1, FFAR4, BMP15, MGAT2, GPRC5B, ARF6, MED12, NUDT3, LIMA1, GABRA5, EPHA10, SUFU, LCMT2, MLIP, PIK3CB, TLR7, PTPRC, ZNF541, VAV2, ITPKA, NFAM1, INTU, ADCY4, EDARADD, ASPM, GNGT1, TRA2B, MYH6, IFITM1, DISC1, NDUFS7, SOCS5, CTSH, LDHC, HK3, RHOQ, TENM1, EEF1A2, SRSF4, GBA1, TMEM100, PBK, PIM2, PLOD2, NDUFA10, DBNL, HSPA8, TH, POU2F3, SLC22A6, DACT1, SPHK1, FBXL2, CMA1, KCNH4, SEMA6D, CRYAB, HLA-C, TJP2, ALX3, PRKCZ, CLPP, CTNNB1, TJP1, ABCB1, TFAP2A, ID2, H2AC25, NOS1, TNKS2, RNF168, ATP6V1B2, HNRNPK, ICAM2, EEF1G, MTOR, ATP1A2, SOX4, RXRB, CAVIN2, IARS2, LCE1A, NKX2-1, DNM1L, SNX24, MOV10, BBS2, VMA12, FAXDC2, TP53BP1, CD1D, ATP5MC3, IFT20, GSTP1, ABCG8, AKT1, TERT, PMCH, GIP, HMGB1, RAB31, RPA2, DMC1, PARP3, ANXA1, TESC, CDC14A, IL17A, ANK1, VEGFB, FOS, RNF128, SCNN1A, MSL2, NTSR1, RPSA, SMAD3, RHEB, ACP1, TCAF1, HP1BP3, LDB3, LATS1, RACK1, RAET1L, JAK3, ARHGAP5, TNFSF13, NTF3, CD3D, DAD1, PLA2G5, BRDT, SCN7A, ARC, NAGLU, DLX1, BMP4, ARL3, LCE1C, IL13, MAPK8IP2, CCNB1, GABRA2, MAP2K4, RNF138, DHTKD1, HCRTR1, PPP2R5E, REST, KCTD11, NLRP3, RHOA, SPRY2, PRELID3A, PPP2R5D, OBSL1, PALM, MAPK15, SNX4, GMPPB, STX12, SCG3, SLC6A20, CRABP2, SLC39A10, PSME1, NDUFA7, HSPA4, CBS, FUCA2, FN1, SYCP3, MAP3K20, FOXA1, NELFE, OSBPL11, NTN3, RASL10B, CLASP1, ACTR8, DUSP10, EREG, SLC26A7, KDM4A, PRKCQ, SFRP1, FBXO45, CCR2, RPL18, UNC13D, IL2, PTCH1, THSD4, CLASP2, NIPBL, TBXAS1, TYW2, GCG, YBX3, EXOSC6, TRIM37, IRS1, FAS, CLEC4C, FLCN, DNER, SRCIN1, COMT, RPL29, IFT27, ZNF175, DKC1, CACNG7, IL2RA, DAPK3, NKX2-8, GHRH, FUT5, SLC43A1, CDH1, DECR1, EZH2, ORC1, GNA12, LNPEP, MAP1A, GAS6, CDC42, TNFRSF12A, ADCY5, ALG8, PHF5A, TNIP1, SIRT4, RABGEF1, NR1H4, CLEC4E, MAVS, LTB4R2, ADA, PFN4, SLC3A2, NUMA1, HSP90B1, LRRK2, MAPK4, GSK3A, IBTK, BBS4, TIMP1, H2AX, GAD2, LMO4, MKKS, OR2M3, OR56B1, PLXNA4, ITGB1BP1, NTRK2, PPARD, FLT1, ADAR, NCKIPSD, SERPINF1, NKX3-1, CD28, TCF4, AKT2, VCL, SNCA, CLU, IL1B, RBX1, TRPV4, IFNG, ATP6V1H, JAK2, FGFR2, LIFR, ORC5, UQCC2, IGF2BP3, PTGS2, NPFFR1, EHMT2, P2RX1, RPS19, PNN, LGSN, IFI27, PPIC, HSD17B10, ADGRL3, PSMD7, ITGB1, SEMA5A, CACNG3, MEN1, PPM1B, EDNRB, EFHD1, RAF1, DGAT2, EIF3CL, IGF1R, CALM3, CHD7, EVPLL, TLR9, WDR6, TEX14, NR1D1, FSCN1, HSPA1A, SOX10, MCU, USP14, H2AC11, SPACA7, PSMG1, CHMP1A, SLC8A1, BTN2A2, RPL24, SLC25A17, SYT10, CDC50A, FKBP15, KCNE2, PLXNA3, SESN2, MICU1, EPB41L2, PTEN, RPS6KA6, CHRNB4, POMZP3, SNAPIN, MSX1, TRMT6, BCAS3, FEZF2, CXCR1, NFKBIL1, NCK1, AIFM1, SULT1E1, NISCH, SLC7A11, SLC16A5, NLK, NOD2, PPP1CC, BTK, CIRBP, QRFP, INHBA, CCL3, CHKA, SDCCAG8, HDGFL3, SLAMF6, SCAF8, INO80, SEMA3D, TUBB2B, BAD, APBB1, TICAM1, DCP1A, DOCK1, PDGFC, CDK5, SFRP2, GPC1, ALCAM, CCNA2, APEX1, PXK, INPP5J, RBPJ, CARD14, MAP4, NRBP1, SLCO1B3, NUBP2, FBXL3, TNPO3, SNIP1, WSB2, KCNJ9, HAP1, HFE, HIBCH, MGAT3, CR1, NME1-NME2, PCSK7, ATP6V0A2, RPL11, SOX2, CTTN, NR4A3, MAPK9, GDF10, PRICKLE2, SF3A2, PPIF, PPARG, CIMAP1A, RB1, CBR4, ABHD2, MTR, MTFMT, KASH5, CCL5, RASA1, GART, SLC6A4, NUP153, PTPN2, CDC23, MAPKAPK5, PDE10A, KIF23, POLR3G, LONRF2, RARG, GLRA2, AZIN1, MTIF2, AP3S2, M6PR, ACE2, CCS, ANGPT1, APOB, ADRA1A, KCNK3, BOD1L2, PKD2, PRKCG, ACOT13, TSC1, FZD9, SCN1B, CAPZA3, INSM1, UNC79, GRIK2, TAS2R10, LPIN1, ATP8A2, GZMB, VPS37B, LURAP1, SMAD4, CCNY, DCN, STRA8, SEMA4C, MFGE8, RPL26L1, PDPK1, CHST5, SEC22C, BARHL2, GPR107, PLOD1, KCNQ4, UXT, HRG, MEFV, WDR62, HOXD11, MIB1, RHOG, DNAH6, HGF, CYP11B2, PYCARD, CACNG6, CDC5L, SULT4A1, AKAP5, CNKSR3, FOXC2, ARF5, NDUFA3, MSN, SYT4, CKS1B, NOG, HMOX1, GPLD1, EXOC6B, GDF11, GMFG, GH1, KCNJ2, RPL18A, MTPAP, MMAA, XRCC1, HLA-DRB3, PCSK6, TFAP2C, BAIAP2L1, KCNK4, CH25H, RASA3, MAP3K12, OCLN, SIRT1, PPP1R1C, NDRG3, SDHA, S1PR1, HTRA1, PPT1, FBXO5, SCD, BSX, MAP2K2, TTN, SLC6A1, PSMD13, IST1, CHTOP, CCDC86, RSPO1, SLC4A9, DUSP22, SMC6, EXOC5, SPEF2, SMN1, BTRC, FAM110C, TPH1, H2BC3, SDC1, FRYL, KLHL31, GRPEL1, ARHGEF2, OR4X2, OR5M1, TGFB1I1, EDA, OR8A1, ADORA1, DDOST, KDM5A, SLC39A2, NOVA2, EGF, CPT2, KCNB2, DDIT3, TAF5L, IL10, CORO1A, KCNQ1, DSG3, ACOXL, CHCHD3, GABRA3, RLN3, PSMD10, PSMB1, PDCD5, PYGL, EP400, FZD1, LPAR3, F2RL3, NGFR, UCN, GPAA1, SCNN1G, SEC24B, XRCC3, CTNND1, SLC67A1, MYO7A, USP5, TTC7B, MIF, UBXN2B, MEF2C, RELA, ARHGEF7, RARA, RREB1, CCL2, CCHCR1, JUN, GABRB3, SFN, MAFK, FERMT1, NAA25, PAK3, NQO1, DYNLL1, MIP, ATXN1, CDK12, IFNA10, ZNF92, KRTAP20-3, RNF11, GDF15, TIMM9, STK39, JUND, SAA1, HOXB2, ASPRV1, POLR3A, PLCG1, CDK5R1, CHORDC1, EFNA1, PSMD1, H4C9, ADAMTS3, RPS12, OSGIN1, CSNK1G2, SMPD1, ACVRL1, HK1, VIPAS39, HOXB5, USP17L2, NADK2, TRDN, EDN1, NF1, SLC38A8, DDHD2, ITPK1, FGF23, PLXNA2, KCNJ6, GSK3B, RARRES2, APC, STX11, PIGP, ENO1, VANGL2, WNT4, ENPP3, KLRK1, SLC32A1, PKNOX2, SEC23A, P2RX4, H2BC14, AP1M1, RFFL, ALOX12, TENT4A, PRKAR2B, HYAL2, AXIN1, ODAD1, TRIM10, PTBP1, CDC45, B4GALNT4, CCL16, UBE2C, H4C4, RIPK2, LYN, IPO4, AGR2, MVB12B, TNFSF15, PTCD2, INS, ITGA3, GEMIN4, HSPA5, PARP16, RARB, PSTPIP2, FASLG, SAFB, BCL2, PPARGC1B, OR5J2, ART3, OR2T29, CD6, ADCY1, PAIP1, GLI3, CST8, CASP1, PPP2R5C, MLNR, NRBF2, GNG3, CHRNA6, MIXL1, WEE1, NEUROD1, SLC2A10, WDR81, PIP4K2A, FFAR2, MID1, THG1L, ROBO2, CIB1, TULP1, BOLL, PSMC5, AJUBA, PSMD8, PKD1L1, CCT5, VPS13A, NEK2, POU6F2, TOP2A, PLAAT5, MYO1E, ACTR3, RAE1, SNTA1, SLC34A1, GRB2, H4C11, CCL26, NBN, RAC1, EFHC1, TRPC1, PAFAH1B1, DLC1, CCL4, HOXA1, HAS2, MAP2K7, PFN2, RDH5, WNT3, SLC22A5, DRD3, NODAL, EDEM2, PLG, CSRP3, PROS1, ZC3HAV1, SCRIB, FGF7, AXL, LEP, GNAS, RNF41, STAT3, PSMB4, MTSS1, EGFR, GATAD2B, FGF1, RCL1, PFKFB1, LXN, TADA1, UBR3, LRP6, PCDHGA10, ATP6V0D1, ZNF138, A1CF, TRIM5, KCNK5, ATXN1L, RPL26, APOL3, TULP4, ESR1, PMP22, PHF2, CROT, PIK3CG, COQ9, FLT4, KLF5, PSMA5, MRPL17, RGS4, NRP1, TMED2
Column: pone.0200003.s006.txt--Unnamed_145

Paper: PMC6049916 (part 52 of 145)
